Paper: PMC11972331
Gene lists read by software from the paper's tables and supplementary files (Rummagene). Names were converted to human gene symbols, whatever the organism studied; row order is not kept.

Column: 41598_2025_Article_94794.nxml-Table_1-Gene
Genes (9): IL11 GAPDH MMP10 IL6 ZMAT4 BAX BCL2 IL17A MX2
